Source: Rummagene, which extracts columns of genes from supplementary tables. Genes are given as human symbols even where the study used another organism, and not in the table's order.

Genes (7): CNGB3, DMD, F8, GUSB, IL2RG, RPE65, RPGR
Column: 13353_2020_Article_554.nxml--Human_counterpart_disease
Caption: first successful gene therapies in dogs for monogenic diseases were reported in the middle **1**  First successful attempts of gene therapy for selected canine monogenic diseasesVector*FIXFVIIIDMDRPE65GUSBIL2RGITGB2 (CD18)CNGB3RPGR

Paper: PMC7148265
